Paper: PMC3328790
Source: Rummagene, which extracts columns of genes from supplementary tables. Genes are given as human symbols even where the study used another organism, and not in the table's order.

Column: v1.xml-Table_1-Gene
Genes (8): FLNA, SMAD3, SMAD4, TGFB2, TGFB3, TGFBR1, TGFBR2, TGFBR3
